Gene lists read by software from the paper's tables and supplementary files (Rummagene). Names were converted to human gene symbols, whatever the organism studied; row order is not kept.

Genes (8): FFAR2, S1PR4, FRAT2, CEP19, PI3, CYP4F3, TNFAIP6, NUAK2
Column: ijmsv17p1840.nxml--Gene_symbol
Caption: Microarray analysis showed that expression of 250 genes was upregulated at least 2-fold (fold 18.7**3**)  The list of 10 most downregulated genes in PBMCs isolated from UCB samples from preterm neonates in comparison with term infantsCYP4F3CEP19FFAR2NUAK2TRBV20-1FRAT2TNFAIP6SNORD84PI3S1PR4

Paper: PMC7378668
